Paper: PMC10806268 (part 96 of 167)
Source: Rummagene, which extracts columns of genes from supplementary tables. Genes are given as human symbols even where the study used another organism, and not in the table's order.

Column: mmc5.xlsx-h_all_v2022_1_Hs_symbols-Unnamed_314
Genes (618): ABCC8, ABHD12, ABHD17C, ACE2, ACSM2B, ACTC1, ADAM17, ADGRB1, ADNP, ADORA3, AGO2, AGO4, AHR, AHSG, AK1, AKT2, ALS2, AMBP, AMZ1, ANG, ANGPT1, ANGPTL3, ANKRD1, ANKRD27, ANO6, ANOS1, ANXA1, ANXA3, AP1S2, AP4M1, APBA1, APOBEC3H, AR, ARC, ARFGAP1, ARHGEF5, ARL13A, ARL4D, ARNT, ARPIN, ASIC2, ATF3, ATF5, ATOH1, ATP10B, ATP1B1, ATP2A1, ATP5F1A, ATP6AP1, ATP6V0A1, ATP6V1D, ATP6V1E1, ATP8A2, ATR, ATRX, AURKB, AZI2, B3GNT4, B4GALT1, B4GALT4, BAD, BBS4, BCAS3, BCL10, BCL2, BMPER, BMPR1A, BRI3, BTRC, BUD31, C4BPB, C7, C8G, CAAP1, CABCOCO1, CABP1, CACNA2D4, CACNG7, CALM3, CAMK2D, CAPN15, CAPN2, CAPN3, CARTPT, CAV1, CBFA2T3, CBX5, CCL19, CCL21, CCL24, CCL3, CCNY, CD1B, CD274, CD8A, CDH22, CDHR5, CDK1, CDK10, CEACAM1, CEP44, CEP57, CEP68, CERS3, CHAC1, CHRD, CLEC18A, CLIC5, CLIC6, CLIP3, CLSTN2, CNEP1R1, CNIH2, CNOT6, CNTNAP1, COG3, COX18, CPLX3, CRACR2A, CRIPTO, CTNNBIP1, CUL4B, CUTC, CX3CL1, CXCL11, CXCL14, CXCL6, CYLD, CYP7B1, DCP1B, DDR1, DDX25, DECR1, DHRS4L2, DHTKD1, DHX15, DNAH5, DNASE1, DOP1B, DPF2, DPY19L2, DRAXIN, DUSP22, DUSP5, EDEM1, EFTUD2, EGR2, EGR3, EIF2S3, ELAVL1, EML4, EMP2, ENG, EP300, EPHA1, EPHA2, EPHA6, EPHA8, EPHB2, EPO, ERBB2, ERC1, ERCC3, ERCC6, ESR2, ETS1, ETV3, EVI5, EYA4, EZH2, F11R, F2R, F8A1, FAM149B1, FAS, FAT1, FBXL13, FBXO2, FBXO22, FBXO25, FBXO45, FBXW8, FCER2, FERMT1, FEZ1, FGA, FGF19, FGF20, FGF7, FGF8, FGFR1, FHOD3, FOXC1, FOXC2, FOXJ1, FPR2, FUS, FUT1, FZR1, G6PC1, GABRA6, GAPDH, GAPDHS, GAS1, GAS6, GATA6, GATB, GCLC, GH1, GHR, GKN2, GLI3, GNG12, GPER1, GPR17, GPR183, GPR27, GPR4, GPSM1, GPX1, GRIN2B, GYG2, H2BC14, H3C1, H3C10, H4C4, HACL1, HAMP, HAP1, HAVCR2, HCAR2, HDAC1, HDAC2, HEPHL1, HES4, HINT2, HLA-DQB2, HMGCS2, HNRNPU, HOMER3, HORMAD1, HOXA3, HOXA5, HOXD11, HSD11B2, HTR1F, HTR2B, HUS1, IDE, IFI16, IFNA2, IFT22, IGL, IK, IL1R1, IL21, IL4, INCENP, INPP5K, INSR, INTS3, IPO9, IRF1, IRF5, IRX3, ISLR2, ITGA4, ITGA9, ITGAE, ITGB1, ITIH6, ITPKC, ITSN2, JAGN1, JRK, JUN, KCNE1, KCNIP1, KCNK15, KCNK16, KDM4A, KIF18A, KIF23, KIF5C, KIFC1, KLHL6, KLK5, KMT5C, KRT27, KRT7, KRT77, KRTAP19-1, LAMC1, LATS1, LCTL, LDB2, LDHB, LEF1, LGR4, LHCGR, LHX1, LILRA5, LMNA, LMNTD2, LPAR3, LPIN1, LPIN3, LRP4, LRRC8A, LRRC8C, LRRFIP1, MAD2L1BP, MAK, MAOA, MAP2, MAP3K14, MAP4K3, MAPK3, MARCHF1, MARCHF8, MBL2, MBNL3, MED28, MGAT5, MGP, MLEC, MMP14, MMP8, MMP9, MPDU1, MRNIP, MSX2, MT-ND3, MTCH1, MTG1, MVK, MYH9, MYO1G, MYO5A, MYO5C, MYOCD, MYOG, NAE1, NANOS2, NCAPH, NCK1, NCKAP1L, NDC1, NDUFA10, NEDD4L, NELFA, NFATC1, NINJ2, NMNAT2, NOD2, NOP53, NOS1AP, NOTCH2, NPAS4, NPHP3, NPPC, NR3C1, NRARP, NRDE2, NRK, NSD2, NTRK3, NUP160, NUP85, OAS2, OAZ2, OCEL1, OR10H3, OR10K1, OR12D2, OR1J1, OR1L6, OR2G2, OR2H1, OR4C12, OR5AK2, OR5B2, OR6C1, OSBPL2, P2RX5, P2RX7, PAM, PAQR8, PARL, PAX6, PBX1, PBXIP1, PCID2, PCM1, PCNA, PCSK6, PDCD1LG2, PDE5A, PDE8A, PDHA2, PDPK1, PDXP, PDYN, PHLDB2, PHLPP2, PIGR, PIK3C2A, PIN1, PIP4K2C, PIP5K1C, PITPNB, PKN2, PKN3, PLA2G2E, PLAUR, PLEKHG4B, PLOD3, POFUT4, POLE2, POLR2D, POLR2H, POU1F1, POU2F2, POU4F2, PPARG, PPP1CA, PPP1R15A, PPP1R16B, PPP4C, PPWD1, PRAMEF9, PRDM1, PRIMPOL, PRKAG1, PRKAR2A, PRKCI, PRKD1, PRKD2, PRKDC, PRKN, PRKRA, PSD2, PSEN1, PSMB7, PSMD6, PSME4, PTF1A, PTK2B, PTP4A2, PTPN1, PTPN6, PTPRC, PTPRG, PYCARD, RAB12, RAB7B, RAB8A, RACGAP1, RAD54L, RADIL, RANBP2, RARA, RBKS, REEP6, REST, RFX3, RGL3, RGN, RGS2, RHEB, RHOB, RIPK2, RIT1, RNASE9, RNASEL, RNF135, RNF168, RNF180, RNF19A, RNF207, RNF8, RPL10, RPL14, RPL24, RPS15, RPS6KB1, RTBDN, RTN4, S100A7, S100A9, SCAPER, SCG2, SDC1, SDCBP, SDR42E1, SEC13, SELENON, SENP6, SEPSECS, SERINC1, SERPINH1, SFRP4, SH2D1A, SH3YL1, SHANK1, SHB, SIN3A, SLC10A4, SLC17A6, SLC1A1, SLC25A24, SLC38A5, SLC39A14, SLC45A3, SLC6A1, SLC6A3, SLC9A1, SLC9A3, SLF2, SMAD1, SMARCA1, SMARCD3, SMC6, SNCA, SNX10, SNX14, SNX8, SOS1, SOX13, SPAG4, SPDYE21, SPINT1, SQSTM1, SRC, SRSF6, SRSF9, SSB, SSH2, SSNA1, STAB2, STC1, STK4, SUN2, SYCN, SYNGAP1, SYT7, TAAR9, TAF5, TAPT1, TASOR2, TBC1D1, TF, TFPI, THBS1, TMED9, TMEM108, TMEM175, TMEM183A, TNF, TP53BP1, TPO, TRIM29, TRIM49C, TRPC4AP, TRPV1, TSC1, TSEN34, TSG101, TSPO, TTC21A, TTLL8, TUBAL3, TUBB, TYRO3, TYW5, U2AF1, UBASH3B, UBB, UBQLN1, UBR2, UCP2, UGT2B28, UNC13A, USP6NL, UTP3, VDAC3, VEGFC, VIM, VLDLR, VPS13C, VPS33A, VPS4B, WASF3, WDR24, WDR48, WFS1, WIPF1, WNT11, WNT16, WNT5A, WRAP53, XDH, YBX1, ZBED1, ZBED2, ZBTB21, ZBTB7A, ZBTB7C, ZCCHC17, ZDHHC11, ZDHHC5, ZFAND5, ZFAT, ZFHX3, ZFP36L2, ZNF567, ZNF629, ZNRF2

Column: mmc5.xlsx-h_all_v2022_1_Hs_symbols-Unnamed_315
Genes (617): A4GALT, ABCE1, ACER2, ACHE, ACLY, ACP7, ACTL6A, ADCY4, ADGRE2, ADGRG1, ADIPOQ, AGRN, AHR, AKIRIN2, AKR1C3, ALK, ALMS1, AMER2, ANK3, ANKH, ANKRD1, ANKRD27, ANXA2, AP1M1, APC, ARHGAP26, ARHGAP35, ARHGAP40, ARHGEF9, ARLN, ATF7IP, ATG2A, ATP13A2, ATP1B2, ATP2A1, ATP7A, AUP1, AURKA, AVEN, AVP, AXIN1, AXL, AZU1, B4GALT5, BACE2, BAIAP2L1, BCLAF3, BLNK, BLOC1S5, BMP7, BMPR1B, BMPR2, BORCS6, BRD4, BST1, C5, C8A, C9, C9orf72, CACNG6, CACTIN, CALCR, CALM2, CAPN3, CAPRIN1, CARD9, CAV1, CBL, CBS, CCDC125, CCL2, CCL21, CCL24, CCNA1, CCNA2, CCNB1, CD1C, CD276, CD36, CD3D, CD40LG, CD46, CD59, CD74, CDC14B, CDC34, CDC42, CDC42EP4, CDC5L, CDK5R1, CELA2A, CENPU, CFAP410, CHMP6, CHPF, CLDN11, CLDN25, CLEC18B, CLIC4, CNOT10, CNOT9, CNTN5, CORT, CPAP, CPNE1, CRACD, CRBN, CREB3L1, CRIPTO3, CTDP1, CTSS, CTTN, CUL4A, CXCL1, CXCL12, CXCL14, CYP1A1, CYP7B1, DAGLA, DAZAP2, DDX1, DDX60, DEDD, DERL1, DFFB, DGCR2, DHRS7B, DHX16, DHX9, DNAH8, DNASE1L3, DNM3, DOK7, DPY19L2, DUSP16, DVL1, EDA, EFCAB7, EFNA1, EGR4, EHD3, EHMT1, EIF3E, EIF5A, ELFN1, EML3, EMX1, ENDOG, ENG, ENKUR, EPAS1, EPB41, EPB41L5, EPHA3, EPHA8, EPHB2, EPO, ERBB3, ERCC4, ERCC6, ERG, ESAM, ESPL1, ETFBKMT, ETS2, ETV2, ETV4, EVI5, EXO1, EXOSC2, EYA2, F2, F3, FABP5, FAF2, FAM20A, FAT2, FBP1, FBXL7, FBXO4, FBXO6, FBXW11, FCGR2B, FERMT1, FFAR4, FGB, FGF18, FGF21, FGF22, FGF8, FGF9, FGFR2, FLT1, FOS, FOXD1, FOXP3, FPR1, FSCN1, FXYD1, FZD2, FZD3, FZR1, G6PD, GABRB1, GALNT7, GAPDH, GAPVD1, GAS2, GBA1, GBP1, GBX2, GCA, GCC1, GCDH, GDNF, GDPD3, GEMIN5, GGN, GH2, GHSR, GIMAP1, GLRX5, GML, GNAL, GNPTAB, GNRH1, GPER1, GPR171, GPR18, GPRC5A, GREB1L, GRHL3, GRM5, GUF1, H2BC7, H2BC8, H3-3A, H3C2, H3C7, HCN2, HDAC2, HDGF, HDHD5, HDLBP, HECTD1, HERC4, HEYL, HGF, HIP1R, HLA-DRA, HLCS, HMCES, HOMER2, HOXA7, HOXC10, HOXD13, HP1BP3, HPCA, HPD, HRNR, HSF1, HSP90AA1, HTR2A, HVCN1, IARS2, IFI27, IFNA4, IFNE, IFT52, IGBP1, IGFBP7, IGLL1, IKBKB, IL17RE, IL1A, IL2, IL4R, ILRUN, INO80, INPPL1, IRF2BP1, IRX1, IRX4, ITGA1, ITGA2, ITGAL, ITGB3, ITGB4, JUNB, KANSL2, KCNE1, KCNF1, KCNT2, KIF25, KIF2A, KLC2, KLK3, KRT8, KRTAP13-2, LDHC, LDLRAD4, LGALS3, LGI1, LIMS1, LOX, LPCAT1, LRIG1, LRP4, LSM14A, MACROH2A1, MAD2L1, MAOB, MAP4, MAPK8, MARCHF5, MARK1, MASTL, MAT1A, MBTPS1, MCCC2, MCEE, MCOLN1, MEAK7, METTL14, METTL16, METTL21C, MKLN1, MKNK1, MLKL, MMAA, MMP15, MNDA, MOV10, MRPL58, MSC, MSI2, MT-ND4, MTERF4, MTF2, MTUS1, MUC1, MYDGF, MYH10, MYL12B, MYO1E, MYO9A, NAGLU, NAIP, NANOS3, NBAS, NBDY, NBEA, NCOR2, NDC1, NDNF, NDUFAB1, NEO1, NIP7, NKX6-1, NMT2, NMUR2, NOTCH4, NPBWR1, NPFFR1, NPPA, NPR1, NPS, NR1H2, NR4A1, NRBP1, NRK, NSMCE2, NUCLEOLIN, OOEP, OPRK1, OPRM1, OR10H2, OR12D1, OR1B1, OR1L3, OR2B11, OR52E6, OR5B12, OR5B2, OR5C1, OR6C74, OR6C75, OR6Y1, OSBP2, P2RX7, P2RY1, PAM, PAPPA, PARVG, PATL2, PAWR, PBX1, PBXIP1, PCOLCE, PCSK1N, PDE4B, PDE9A, PDGFA, PDHB, PDXK, PFDN2, PHLPP1, PICALM, PIK3CA, PIK3CB, PIK3R3, PIKFYVE, PIN4, PIP4P1, PITPNM3, PKD1L3, PKD2L1, PKHD1, PKIA, PLA2G15, PLA2G4C, PLEKHB2, PLLP, PLXNB2, PMAIP1, POLG, POM121L12, POU4F1, PPARA, PPP1R12B, PPWD1, PRKAR1B, PRKAR2B, PRKCA, PRKD1, PRKDC, PRLR, PRNP, PRPH2, PRSS12, PSMA1, PSMB3, PSMB8, PSME3IP1, PTCH1, PTPN11, PTPRJ, PTPRO, PYDC1, RAB11B, RAB12, RAC1, RAC2, RALGAPB, RANGAP1, RARA, RARG, RCHY1, RCOR1, RELL2, RFWD3, RGN, RHOA, RLIM, RNASEK, RND2, RNF182, RNF25, RNF6, RNGTT, ROCK1, ROR2, RPL26, RPL27, RPL32, RPL38, RPS16, RPS27A, RPTOR, RSF1, S100A10, S100A12, S100A8, SAMD4A, SAMSN1, SASH1, SCP2, SDC4, SELP, SERP1, SERPINF1, SETX, SFRP5, SH3RF1, SH3RF3, SIN3B, SIRT1, SLAMF9, SLC11A1, SLC22A11, SLC22A6, SLC29A1, SLC2A1, SLC30A1, SLC34A1, SLC36A4, SLC39A3, SLC41A1, SLC4A10, SLC4A9, SLC6A2, SLC71A1, SLC9A5, SLF2, SMAD3, SMARCA2, SMARCA4, SMARCE1, SMURF1, SNAP91, SNCA, SNRNP40, SNRPE, SNTA1, SNX10, SNX16, SNX9, SOCS5, SOX1, SPAG17, SPDYE4, SPDYE5, SPDYE8, SPG7, SPP2, SPTBN5, SRGAP2C, SRP54, SSPN, STAP1, STAT1, STK24, STKLD1, STMN4, SUMO1, SUPT20H, SURF4, SWAP70, SYK, TACR1, TACSTD2, TAF5L, TAF6, TARM1, TBC1D8B, TBK1, TBX20, TFE3, TGFB1, THBD, TIA1, TIFAB, TIMP1, TLR9, TMEM129, TMEM230, TMEM59, TNFAIP3, TNFRSF8, TNFSF11, TNIK, TNKS, TNN, TP53BP2, TRAK2, TRAM2, TRIM27, TRIM34, TRIML2, TRPC3, TRPV4, TSSK4, TUBA4A, TUBB1, TWF1, UBR5, UGT1A8, ULK2, USF1, USP50, USP9X, VASP, VDAC2, VEGFA, VEGFC, VPS37D, VWDE, WASHC5, WDPCP, WDR62, WNT1, WNT2, WNT3A, WNT5A, WT1, XCL1, YBX3, YTHDF3, ZC3H12A, ZMAT5, ZNF106, ZNF335, ZNF383, ZNF706, ZNF750, ZNRF2, ZP4

Column: mmc5.xlsx-h_all_v2022_1_Hs_symbols-Unnamed_316
Genes (610): A2M, ABCA1, ABCA4, ABCB11, ABCB7, ABCD1, ABHD1, ABL1, ACLY, ACO1, ACOT1, ACTG1, ACVR1, ADAM19, ADCY5, ADCYAP1, ADGRA2, ADGRB1, AK5, AKT2, ALAS2, ALG14, AMHR2, ANAPC2, ANAPC5, ANKLE2, ANXA4, ANXA6, APBA2, APOE, ARAP3, ARHGAP6, ARRB2, ASH1L, ATF4, ATL1, ATP13A2, ATP1A1, ATP1B3, ATP2A2, ATP5F1B, ATP5IF1, ATP6V0D1, AUNIP, AVPR1A, AXIN1, AXIN2, B9D1, BAG3, BAK1, BANP, BAX, BCAR1, BCL10, BCL3, BECN1, BGLAP, BGN, BICC1, BICD2, BLK, BMF, BMPR1A, BMPR2, BST2, C1QBP, C3, C5AR1, C8B, CACNA1C, CAMK1, CAV3, CCDC66, CCDC92, CCL3, CCN1, CCNT1, CD14, CD1D, CD274, CD3E, CD44, CD74, CD81, CDC14A, CDC23, CDC25B, CDCA2, CDKL5, CEMIP, CENPE, CEP83, CFAP126, CFAP20, CFAP97D1, CHMP4A, CHST10, CLASP1, CLEC18C, CNOT1, CNOT10, COL23A1, COP1, CORO1C, CORO7, COTL1, CPEB1, CPLANE2, CRTAM, CSDC2, CSKMT, CTNNBL1, CUL3, CX3CL1, CXCL11, CYFIP2, CYRIA, DACT1, DAPL1, DDR2, DDX11, DDX3X, DDX53, DGAT1, DHCR24, DHH, DHX35, DMRTC2, DMTN, DNAJA1, DNASE2, DND1, DPEP2, DR1, DUSP7, DVL2, DYNC1LI1, DYRK1B, EEFSEC, EFNA5, EFTUD2, EGR3, EID2, EIF2AK2, EIF2AK3, EIF2AK4, EIF2B1, EIF3E, EMX2, ENG, ENO1, ENPP1, ENPP7, ENSA, ENTPD5, EP300, EPB41L1, EPB42, EPHA4, EPO, EPRS1, EPSTI1, ERBB2, ERBB4, ERCC6, ERN1, ETV3, ETV5, EVI5, F2R, F7, FABP9, FAS, FBLN2, FBXO43, FBXW7, FCGR1A, FCN1, FEN1, FERRY3, FEZF1, FGF10, FGF2, FGF21, FGF23, FGF9, FGFRL1, FIGNL1, FNBP1, FNBP1L, FOXA1, FOXO3, FPR2, FRMD4A, FRMPD1, FSCN1, FTO, FXYD3, FZD3, FZD9, GAB1, GABBR1, GABPA, GABRB2, GALNT14, GALNTL6, GATA1, GC, GCK, GCNT1, GGTLC2, GIMAP7, GJA5, GJC2, GMPR, GNAI1, GOLGA3, GPR17, GPR35, GRAMD2A, GRB2, GRIA1, GRIP2, GRP, GSK3A, GYS1, H2AB1, H2AC11, H3-3B, H3C7, H4C1, H4C9, HCN2, HDGF, HELB, HERPUD1, HLA-DRB1, HMBOX1, HMGB2, HOMER1, HOXA9, HPGD, HPS1, HSPD1, HTR2B, HTT, IBTK, ICOS, IFI16, IFNA5, IFNG, IFT52, IFT54, IGHMBP2, IL17RC, IL1A, IL1B, IL36G, IL4, IL5, ILKAP, IRS2, ITGA3, ITGA4, ITGAM, ITGAV, ITK, ITPKA, ITPR2, JUP, KCNAB2, KCNG1, KCNK10, KCNK3, KDELR2, KIF13A, KIF17, KIF20B, KIF22, KIF3A, KIF3C, KNTC1, KRT1, KRT9, KRTAP13-3, LAMB1, LAMTOR1, LBP, LEP, LEPROT, LGALS9B, LLGL1, LMOD3, LPCAT4, LRP5, LRPAP1, LYN, M1AP, MAP10, MAP1LC3A, MAP6, MARK3, MAT2A, MCL1, MCM8, MECP2, MEF2C, MGAT4C, MICAL3, MICALL2, MIEN1, MMP1, MMP16, MOAP1, MORC1, MPP2, MSH2, MST1, MSX1, MT-ND4L, MTMR2, MTMR3, MYCBP2, MYLK2, MYOC, MYOZ1, MYRFL, NAIF1, NASP, NAXD, NCAPD3, NCAPG2, NCKAP5, NDE1, NDEL1, NDFIP1, NDUFB1, NEDD9, NEURL3, NFE2L1, NFE2L2, NFIB, NHERF1, NHERF4, NKX3-2, NLGN3, NLRC3, NOD2, NOTCH1, NPHP1, NPLOC4, NPM1, NPPB, NPR2, NPY1R, NQO1, NRAS, NRG1, NUP133, NXT1, OBSCN, OPA1, OPN4, OPRK1, OR10H1, OR11A1, OR13H1, OR1K1, OR1L1, OR52J3, OR5AN1, OR5B12, OR5T2, OR6C3, OR6C76, OR6K3, ORAI1, OSBP, OVOL1, P2RY11, P2RY2, P2RY4, P2RY6, PAK4, PALM3, PANK2, PATL2, PAX2, PAXBP1, PBX2, PDE5A, PDGFB, PDGFC, PELO, PENK, PEX1, PFN1, PHLDB1, PIK3CD, PIP, PIP4K2A, PIP5K1A, PJA1, PLA2G2C, PLAUR, PLEKHA2, PLPP1, PLXNA4, PML, POLDIP2, POLH, PPARA, PPARD, PPARG, PPP1R3F, PPP1R9B, PPP2R2D, PRDX2, PREX1, PRG2, PRIM2, PRKAA1, PRKCB, PRKCD, PRKCE, PRLR, PRMT6, PRNP, PSAP, PSCA, PSMB9, PTCH1, PTEN, PTK2B, PTPN18, PTPRC, PTPRS, RAB24, RAB26, RAB29, RAB2B, RALGAPA2, RAN, RAP1A, RAPGEFL1, RB1, RCC2, RELA, RETREG1, RFC3, RGS2, RGS4, RHOC, RLN3, RNASET2, RNF10, RNF215, RNF34, RNF40, RNF8, ROBO1, RPL23, RPS17, RPS6, RRS1, RUBCN, RWDD1, RYR2, S100A11, S100A9, SACK1H, SAMD4B, SAP30, SCAF4, SCAF8, SCT, SEC61G, SEM1, SEMG1, SENP3, SERPINA10, SFRP4, SHTN1, SIGLEC1, SIPA1L3, SIRT1, SIRT6, SIX1, SKP2, SLC10A1, SLC12A2, SLC12A9, SLC22A17, SLC25A18, SLC25A43, SLC28A2, SLC2A2, SLC39A2, SLC44A5, SLC6A3, SLC7A11, SLC8A2, SMAD3, SMAD4, SMARCA4, SMARCB1, SMC1A, SMG1, SMO, SMURF1, SNTA1, SNX15, SNX3, SOCS7, SOX17, SOX2, SOX4, SOX8, SPDEF, SPDYE1, SPDYE6, SPOCK1, SPRED3, SREBF2, SRI, ST14, STAC2, STAT5B, STAU1, STK39, STOX1, STT3B, SUCLG2, SUV39H2, SVBP, SVIP, SYCP2L, SYNGR3, SYPL2, TACO1, TAF7, TAL1, TANC2, TANGO6, TAOK3, TARDBP, TBC1D1, TBC1D12, TBC1D24, TBX21, TBXA2R, TELO2, TF, TFRC, THBS1, THTPA, TIMP2, TINF2, TIPRL, TKFC, TMED3, TMEM108, TMEM119, TMEM131L, TMEM88, TMPRSS12, TNIK, TNN, TNS3, TPR, TRAPPC6A, TRIB3, TRIM37, TRPC1, TRPC4AP, TRPM7, TSNARE1, UGT1A7, UNC13D, UNG, USP44, USP8, VAMP1, VBP1, VCAM1, VEGFB, VEGFD, VPS35, VPS37C, VTN, WASF1, WFDC11, WFS1, WHRN, WNT3, WNT5A, WRN, XBP1, YTHDF2, YWHAG, ZBTB7B, ZC3H12D, ZKSCAN5, ZNF385A, ZNF675, ZNF71, ZNF764, ZNF778, ZP3, ZP4

Column: mmc5.xlsx-h_all_v2022_1_Hs_symbols-Unnamed_317
Genes (611): AATF, ACAT1, ACLY, ACOT6, ACSL6, ACTG1, ACTN1, ADAM17, ADAMTSL1, ADGRF5, ADGRL1, AFG2B, AGGF1, AGT, AHSG, AK2, AKTIP, ALB, ANAPC15, ANAPC7, ANG, ANGPT4, ANK2, ANLN, ANO5, ANOS1, ANXA4, ANXA5, ANXA6, APEX1, APLN, APP, ARAF, ARFGEF3, ARHGAP28, ARID4A, ARL2, ARRB2, ARSB, ATF4, ATG13, ATG16L1, ATG2B, ATP2A2, ATP2A3, ATP5F1A, ATP5F1C, ATP5MC1, AXIN2, AXL, BACE1, BAG5, BAIAP3, BARX2, BAX, BCAN, BCL2L1, BCR, BCS1L, BDKRB1, BHLHE41, BHMT2, BLMH, BLNK, BRINP3, BRPF3, BSG, BSN, BST1, BST2, C19orf12, C3AR1, C6, C8G, C9orf72, CABP1, CACNA1I, CALHM1, CALM3, CAMK4, CAPRIN1, CAT, CBS, CCAR1, CCDC136, CCDC141, CCDC22, CCDC28B, CCL21, CCL5, CD177, CD19, CD1E, CD3G, CD47, CD74, CDC14C, CDC26, CDC6, CDH1, CDK5RAP2, CENPC, CFAP45, CFAP61, CHFR, CHMP1A, CHPF, CHST11, CLEC19A, CLEC4A, CNOT2, CPEB3, CPNE5, CRACD, CRADD, CRB3, CSF3, CTNNBL1, CUL7, CXCL1, CXCL12, CYBRD1, CYFIP1, CYP4Z1, DBNDD1, DCDC2, DCLK3, DDRGK1, DDX23, DDX5, DESI2, DGUOK, DHTKD1, DHX58, DLG1, DLGAP5, DNAJC18, DOCK2, DPH3, DVL3, E2F5, EGF, EGFR, EGR4, EIF4A1, EIF4A2, EIF4E, ELAPOR1, ELOVL4, ENG, ENPP3, EPB41L2, EPHA1, EPHA5, EPHX1, EPRS1, EQTN, ERAP2, ERBB2, ERBB3, ERC1, ERO1A, ESCO2, ESR1, ETV1, ETV5, ETV6, EVPL, EXOC6B, EXOSC9, F13A1, F3, FABP3, FASLG, FAT1, FBN1, FBXL3, FBXW2, FCN2, FERMT1, FGF10, FGF16, FGF2, FGF8, FGFR2, FLT3, FMN2, FN1, FOXB1, FOXH1, FOXM1, FOXP2, FRAS1, FXYD4, FYN, FZD5, GABPA, GABRB3, GAPDH, GAPDHS, GAS2, GATA3, GBA1, GCNT2, GHR, GK2, GLRX2, GMNN, GNAI3, GOLGA2, GPAA1, GPR161, GPR18, GPR37, GPSM3, GRIA1, GSK3B, GSN, GSPT1, GYS2, H2AC14, H2AC4, H2BC11, H2BC6, H4C4, HACD1, HERC1, HEY1, HFE, HIF1A, HLA-DRB3, HMGCS2, HNRNPD, HOXB8, HPN, HRG, HS2ST1, HSF1, HSPA1A, HTR2C, HTR6, HTRA2, IDNK, IDO2, IFIT2, IFNA1, IFNA6, IGF1, IKBKB, IL1A, IL1B, IL1R1, IL20RA, IL23A, IL33, IL4R, IL6, INAVA, INKA1, INPP5K, INSL3, INTS1, IQSEC3, IRS2, IST1, ITGA4, ITGAM, ITGAV, ITIH5, JAK1, KAT2A, KBTBD6, KCNAB2, KCNH1, KCNIP3, KCNK5, KCNT2, KDM1A, KIF1B, KIF2B, KIF5A, KIRREL1, KLK5, KPNA2, KPNB1, KRT10, KRT2, KRTAP23-1, L1CAM, LAMP1, LEPROT, LGI3, LIM2, LIPC, LMNA, LOX, LRTM2, LSM1, LYN, MAD2L1BP, MAP1A, MAP2K1, MAP3K13, MAPT, MAX, MCOLN2, MEIOC, METTL3, MFAP4, MINAR1, MLANA, MMP17, MMP2, MPHOSPH8, MST1R, MSTN, MSX1, MT-ND5, MT3, MTMR14, MUC1, MYB, MYC, NAA10, NAF1, NANOS1, NBN, NCAM1, NCAM2, NDEL1, NDNF, NDUFB2, NECTIN2, NEUROD1, NEUROD2, NFKB1, NGFR, NHERF1, NIM1K, NLGN4X, NMNAT2, NOS1, NOTCH2, NPHP3, NRCAM, NRG1, NRK, NTSR1, NUDT8, NUP155, NUP85, NUPR1, NXN, OGDHL, OPRL1, OPRM1, OR10A7, OR10H3, OR10J4, OR1J2, OR2A5, OR2D3, OR4D10, OR51A2, OR5AN1, OR6C70, OR8U1, OTUB1, OTX1, OVOL2, P2RY4, P2RY6, PABPN1, PAEP, PAIP2, PAK3, PANX1, PARM1, PARP16, PBK, PBX3, PCK1, PCNA, PCNT, PDE12, PDE3B, PDE8B, PDGFD, PDLIM1, PDX1, PDZD7, PEAK1, PES1, PEX6, PFN2, PFN3, PGAP1, PHAX, PICK1, PIH1D1, PIK3R1, PIKFYVE, PIP5K1B, PKN1, PLA2G15, PLCB1, PLCD4, PLCL1, PLEK, PLPP1, PLXNB2, POLR2A, POU2F3, PPARD, PPL, PPP1R42, PRDM16, PRDM2, PRKACA, PRKCE, PRKCZ, PRKD1, PRKD2, PRL, PRNP, PRRX1, PSEN1, PSMB10, PSME1, PSME3, PSRC1, PTEN, PTPN22, PTPRC, PTPRK, PTRHD1, PXT1, PYDC1, RAB1A, RAB33A, RABEP1, RAG1, RAP1A, RAP1GAP, RB1, RBM44, REC8, RELA, RGS4, RHBDF2, RHOQ, RIF1, RILP, RIPK2, RNF4, ROBO2, ROR1, RP2, RPL22, RPL26, RPS19, RPS6KB1, S100A12, S100A9, S1PR1, SACK1D, SALL4, SARM1, SATB2, SCARB1, SCEL, SCN1A, SCNN1B, SDC4, SELP, SEMA3F, SEMA7A, SEMG2, SF3B3, SFRP5, SGPP1, SGTA, SH3RF1, SHC1, SHROOM2, SIAH2, SIMC1, SIRT5, SLA, SLAIN2, SLC10A2, SLC17A7, SLC22A13, SLC25A2, SLC25A31, SLC25A37, SLC25A43, SLC2A5, SLC2A8, SLC30A1, SLC35D3, SLC40A1, SLC4A8, SLC5A9, SLC6A4, SLC6A6, SLFN12, SLIT2, SMAD4, SMCP, SMOC1, SMPD1, SNAI2, SNCA, SNRK, SNTB1, SNX1, SNX11, SORL1, SOX12, SOX9, SPAG17, SPAG9, SRD5A3, SRGAP2C, SS18L2, SSC5D, STAC, STARD13, STARD3, STAU2, STBD1, STK10, STK33, STOML2, STYX, SUCLG1, SVIL, SYT13, SYTL1, SYTL2, TAF9, TAS2R42, TASL, TBATA, TBC1D17, TBX21, TCAF1, TCF7, TCHP, TFAP2B, TGFB1, TIMP3, TIPARP, TLN1, TLR4, TLR9, TMEM208, TMOD1, TNFSF13, TOX, TP53INP1, TP63, TPCN1, TRAK2, TRAPPC2, TREM2, TRIM59, TRIM71, TRIP12, TRIP13, TRPV5, TSSK4, TTC7A, TTI1, TTK, TUBB8B, UBL5, UBR5, UCHL1, UGT1A9, USF3, USP51, VAMP2, VAV1, VEGFC, VIL1, VIM, VPS13C, VPS18, VPS35, VPS45, VPS52, VRK3, WEE1, WFDC9, WNT5A, WNT7A, WT1, XBP1, XCL1, XRCC2, XRN2, YJEFN3, ZACN, ZFP36, ZNF304, ZNF778, ZNF780B, ZNF830, ZP3

Column: mmc5.xlsx-h_all_v2022_1_Hs_symbols-Unnamed_318
Genes (604): ACAN, ACP5, ACSF3, ACTN2, ACTR2, ACTR8, ADAM15, ADIPOQ, ADO, ADTRP, AGTR2, AIFM2, AJAP1, AK2, AKR1C3, ALDH8A1, ALOX12, AMFR, ANGPT2, ANKLE2, ANKRD1, ANKRD17, ANXA1, AP3D1, APEX2, APOE, AQP1, AR, ARHGEF10, ARHGEF2, ARHGEF4, ARID1A, ARID2, ARPC5L, ATF5, ATG12, ATG3, ATG5, ATP5PO, ATP6V0D2, ATP6V1D, ATP8B1, AUP1, AVPR1B, B4GALT1, BAG4, BBIP1, BBS4, BCL9, BDKRB2, BHLHA15, BIN1, BLK, BNIP3, BOD1L1, BSG, BST2, BTG2, BTNL2, C2CD3, C5, C9, C9orf72, CACNA1H, CACNA1I, CACYBP, CALR, CAMK2D, CAMLG, CASP1, CBARP, CBLB, CCDC125, CCL1, CCL25, CCN3, CCN4, CCNA2, CCNB2, CCR1, CD247, CD36, CDC20, CDC6, CDK1, CDK5RAP2, CDON, CDS2, CELA2B, CELF4, CEP290, CFAP97D1, CHAMP1, CHMP6, CLEC1A, CLOCK, CLRN2, CNOT3, CNOT7, COQ6, CPLANE2, CRIPTO, CSF3R, CUX2, CWH43, CX3CL1, CXCL12, CXCL2, CYP26B1, DAAM2, DCLK1, DDX28, DDX39B, DEF8, DEFB104B, DENND5A, DHDDS, DHFR, DHX29, DLG1, DLL1, DMTN, DOCK4, DOCK5, DOCK8, DOK2, DPY19L2, DQX1, DRAXIN, DRD2, DSN1, EGR1, EIF2S3B, EIF4E, EIF4EBP1, EIF4G1, ELAPOR2, EMD, ENC1, ENO1, ENPEP, EP300, EPB42, EPGN, EPHA1, EPHA4, EPHA5, EPHA7, ERBB2, ERBB3, ERBB4, ERC1, ESR2, ETV6, EXOSC10, EXT1, F12, F13B, F2RL3, FADD, FADS1, FAM209A, FAM9A, FBLN1, FBXL20, FBXL3, FBXL6, FBXO4, FBXW4, FFAR4, FGA, FGD2, FGD5, FGF23, FGF9, FGG, FHIT, FLT1, FOXA1, FOXC2, FOXO1, FRMD1, FXYD2, FZD2, GABRD, GALNT8, GAS6, GCSH, GDF2, GDPD5, GEN1, GFRA4, GFRAL, GGTLC1, GHRH, GHRHR, GJD4, GMPR, GNB3, GNL3, GP6, GPRC5C, GPS1, GPSM1, GRAMD4, GRHL2, GRIA2, GRN, GRTP1, GSPT2, GSR, GSTP1, GUCY2D, H2BC10, H2BC3, H4C6, H6PD, HAND1, HBEGF, HCAR3, HDAC1, HELLS, HEPACAM, HES1, HEY2, HGF, HHEX, HIF1A, HIP1R, HK2, HLA-DRB4, HNRNPU, HPCA, HPN, HRAS, HRH1, HSD3B1, HSPA1B, HSPA8, HSPB8, HTR3A, HTR3D, HYLS1, ID2, IFIT1, IFNA2, IFNA7, IFNK, IKBKB, IL1B, IL1R1, IL1RAP, IL5, IL6ST, IPO13, ISG20, ITCH, ITGA5, ITGA8, ITGAV, ITGAX, ITGB3, IZUMO1, JAK2, KALRN, KCNK5, KCTD16, KDM3A, KDM4D, KIF21A, KIF24, KIF5B, KLHL5, KMT2E, KRAS, KRT12, KRT3, KRTAP6-1, KRTCAP2, LAMA2, LAMA5, LAPTM5, LARGE1, LATS2, LCAT, LDOC1, LEF1, LIMS1, LMNB1, LMOD1, LPAR1, LRCH1, LRFN4, LRTM2, LSM10, LSM7, LURAP1L, MACF1, MAG, MAP1B, MAP1LC3B, MAP2K2, MAP3K12, MAPK14, MAPK15, MAPKAPK2, MARK1, MATK, MCM3, MCMDC2, MECOM, MED30, MFN2, MGST1, MIA3, MICB, MLEC, MMP19, MMP20, MMP3, MS4A1, MSL2, MSX2, MT-ND6, MT3, MTLN, MTM1, MYC, MYD88, NANOS3, NDUFA2, NDUFA9, NDUFB3, NEFM, NEMP1, NEUROG1, NIN, NINJ1, NIPBL, NLGN2, NLGN3, NLRP2, NOD2, NOG, NOLC1, NOS1AP, NOS3, NPHP3, NPPC, NPY, NR1H2, NRP1, NSMCE4A, NUBP1, NUCKS1, NUDT10, NUDT16, OBSL1, OCRL, OLA1, OPRK1, OPRM1, OR10G3, OR11L1, OR14A16, OR2A7, OR4C16, OR4D10, OR4D9, OR4N2, OR51A4, OR6B3, OTUD3, OTX2, P2RY6, PAFAH1B1, PARS2, PBRM1, PCNA, PDHA1, PDX1, PDYN, PFKFB1, PIK3CA, PIK3R4, PIK3R5, PIP4K2B, PKIA, PKN2, PLA2G2E, PLCB1, PLCE1, PLEC, PLGLB2, PLK1, PLPP2, POLR2B, POLR3D, POLR3G, POT1, PPARG, PPIAL4G, PPP1CB, PPP1R8, PRDM14, PRKAB2, PRKAG1, PRKAG2, PRKCB, PRKCE, PRKCG, PRKN, PROK2, PRR16, PSEN1, PSEN2, PSKH2, PSMC1, PSME2, PSME3IP1, PTAFR, PTPN22, PTPN23, PTPRG, PTPRN, PTTG1IP, PXK, PYCARD, QKI, RAB11A, RAB26, RAB28, RAG2, RAP1GDS1, RAP2A, RASA1, RASSF2, RBBP4, RBMY1B, REL, RET, RGCC, RGR, RHOA, RHOQ, RICTOR, RNF25, RNF41, ROR2, RPL22, RPS17, RPS21, RRAD, RRM1, RSAD2, RXFP1, RXRG, RYR1, S100A12, SALL1, SARM1, SCN1B, SDC2, SEC61A1, SELE, SELENOK, SEMA4G, SEMG1, SEPTIN4, SERPINI1, SF3B1, SFXN1, SH3KBP1, SH3RF1, SHH, SHISA8, SHROOM3, SIGIRR, SIPA1L3, SIRT4, SKAP2, SLC10A6, SLC10A7, SLC11A1, SLC11A2, SLC17A6, SLC25A14, SLC25A20, SLC25A22, SLC26A5, SLC3A1, SLC40A1, SLC4A10, SLC4A11, SLC4A2, SLC4A4, SLC6A6, SLC8A3, SLX4, SMAD7, SMARCA5, SMARCB1, SMARCD3, SMOC2, SNTB2, SNX2, SOCS5, SOD1, SORCS3, SOX11, SOX9, SPCS1, SPEF1, SPN, SPOCK3, SPOUT1, SPPL2B, SRC, SRD5A3, SRR, SRRM1, STIM1, STK11, STK36, STOM, SUCLA2, SYPL2, SYT10, SYT12, TACR1, TAF10, TAF1D, TAOK1, TBC1D12, TBC1D5, TBC1D7, TCAF2, TCAP, TCTN1, TEAD4, TEK, TEX15, TGFB1, TGFBR2, THADA, THOP1, TIAM2, TIMP4, TLR4, TMED9, TMEFF2, TMEM102, TMEM35A, TMEM86B, TMOD1, TMSB4X, TNNT1, TNRC6A, TP53INP2, TPCN2, TREM2, TTC19, TXK, TXLNG, UBE2D2, UBE4A, UBR1, UFM1, UGT1A1, USP13, USP17L2, USP50, USP54, UVRAG, VAMP7, VANGL2, VPS13C, VPS41, VWC2, VWC2L, WAS, WDFY1, WDR45B, WEE1, WFDC1, WIPI1, WNT1, WNT16, WNT5B, WNT7A, WNT7B, XKR8, YES1, YTHDC2, YTHDF2, ZBP1, ZBTB16, ZDHHC14, ZEB1, ZFYVE16, ZHX2, ZNF304, ZNF48, ZNF676

Column: mmc5.xlsx-h_all_v2022_1_Hs_symbols-Unnamed_319
Genes (607): AATF, ABCA5, ABCB11, ABCC8, ABI3, ACOT13, ACSL1, ACTB, ACTC1, ACTG1, ACTL9, ADAMTS4, ADI1, AGTR1, AHR, AIF1, AIP, AKAP5, AKT1, ALKAL1, AMIGO3, AMOTL2, ANO2, ANXA1, ANXA2, ANXA6, AP3D1, APCS, APH1B, APOE, APPL1, APPL2, AR, ARHGAP17, ARHGEF5, ARID1A, ARSB, ASB18, ASIC2, ATG13, ATIC, ATM, ATP13A4, ATP1A2, ATP2A1, ATP2B1, ATP5F1A, ATP6V0E1, ATP6V1C2, ATP6V1F, ATXN3, AURKB, AURKC, AVPR2, AXIN2, AZGP1, B2M, BAD, BAG3, BAIAP2L1, BARHL2, BCORL1, BDNF, BIN1, BMP8A, BNIP3, BRCC3, BST1, BTG2, BTK, C5AR1, C7, CACNA1G, CACNA1H, CACNA1I, CALM1, CAMK1, CAMK2D, CAMK2G, CAMSAP3, CARD9, CARS2, CASC3, CAV1, CBX6, CCAR2, CCDC47, CCDC69, CCL3, CCNB1, CCNY, CD28, CD3E, CD70, CD8A, CDC16, CDC20, CDC42EP4, CDHR1, CDK7, CELF6, CFAP221, CFLAR, CHCHD3, CHMP2B, CHP2, CHST11, CIBAR2, CLCC1, CLDN18, CLEC1B, CLIC6, CLSTN3, CLYBL, CNOT10, CNOT4, CPAP, CPNE6, CREG1, CRTC1, CUBN, CUL4B, CXCL12, CXCL3, CXCR1, CYCS, CYTL1, DAB2, DDN, DDX6, DEFB109B, DHX36, DIAPH2, DLG3, DLG5, DLL1, DMRT3, DMTN, DNM2, DOK2, DPY19L1, DRC5, DST, DTL, DUSP22, DUSP7, DYM, DYNC2H1, EIF2AK1, EIF4A2, EIF4EBP1, EIF4EBP2, ELMO2, EME2, EPAS1, EPHA1, EPHA3, EPHA4, EPHA8, EPHB1, EPHB2, EPHX2, ERBB4, ERCC6L, EREG, ESPL1, ESRRA, EVX1, EXO1, EXT2, EYA1, FADS3, FAM162A, FAM20B, FAM3A, FAM53B, FANCD2, FANCI, FBH1, FBXL22, FBXO2, FBXO38, FBXO44, FCGR2B, FCHO1, FCSK, FFAR1, FGB, FGF10, FGF20, FGFR1, FGR, FKBP1B, FLRT3, FLT4, FNBP1L, FNIP2, FOXO3, FOXQ1, FRMD4A, FTSJ1, FXN, FXR2, FZD2, FZD5, GABRA5, GABRB2, GABRE, GAL3ST3, GAL3ST4, GATA2, GATA3, GBGT1, GCK, GFER, GFPT1, GHRHR, GHRL, GHSR, GJA1, GLE1, GMIP, GNA11, GPD1, GPR37L1, GPS2, GREM1, GRIA3, GRID2, GRIK2, GRIK5, GSS, GSTO1, H2BC17, H4C1, H4C12, H4C5, HCK, HDAC1, HEY1, HGS, HHEX, HIC1, HIP1R, HIPK2, HLA-DRB1, HLA-DRB5, HLX, HNRNPD, HOXA2, HOXB3, HPN, HRH2, HSD3B2, HSPA8, HSPB1, HTR4, ID4, IFIT3, IFNA4, IFNA8, IFNG, IL1B, IL1RAP, IL2, IL20RA, IL21, IL2RA, IL6, IL7, IMPA1, IMPG2, INPP5J, INSC, INTU, ITGA2, ITGAV, ITGAX, ITGB1, ITGB1BP1, ITPKB, ITSN1, ITSN2, JAG1, JAK3, JPH3, KAT2B, KCNH2, KCNK7, KCTD2, KDR, KEL, KIF18A, KIF1B, KIF5C, KLHL24, KLHL25, KLK5, KLKB1, KMT5B, KRT13, KRT4, KRTAP6-2, LAMA3, LAMC2, LAP3, LAT, LCK, LIPG, LMOD3, LPAR3, LPIN3, LRFN3, LRP2, LRRFIP1, LRRK1, LY96, LYRM7, MAGOHB, MAN2A1, MAP2, MAP2K3, MAP3K5, MAPKAPK5, MARK3, MBD2, MBNL1, MBTPS1, MC1R, MCF2L, MCOLN2, MECOM, MEIOC, MET, METRNL, METTL16, METTL6, MFSD2A, MICAL3, MKKS, MLH1, MMP2, MMP7, MOGAT2, MRPS16, MT3, MTA1, MTCP1, MTHFD1L, MVD, MYD88, MYH11, MYL11, MYO1G, MYO9A, NAPB, NBN, NCK1, NCKAP1L, NDUFAB1, NEFH, NF1, NGDN, NGRN, NKD2, NLGN2, NLRC4, NOD2, NOTCH1, NOX1, NPC1, NPPC, NPR1, NR1D1, NRK, NSD2, OLA1, OPA1, OR10G2, OR10V1, OR2L8, OR4C11, OR4D9, OR4K2, OR5K3, OSBP, P2RX4, P2RY11, P2RY8, PAPOLB, PC, PCDH1, PCGF2, PCID2, PCSK1, PCSK5, PDE4D, PDGFD, PDHA2, PDK2, PDS5A, PFKFB2, PFN2, PID1, PIK3R1, PIK3R4, PIM3, PITPNM1, PITPNM2, PKIB, PKP4, PLA2G3, PLA2G4F, PLA2G6, PLGLB1, PLPP3, PNOC, POLN, POLR2C, POLR3B, PPARG, PPARGC1A, PPIAL4D, PPP1R35, PREB, PRKCD, PRKCE, PRKCG, PRKCZ, PRKD1, PRKDC, PRKN, PRMT1, PRMT6, PROX1, PRPF19, PSEN1, PSME3, PTCH1, PTF1A, PTPRR, PXN, RAB9A, RAD23A, RAG1, RANBP17, RASA1, RB1CC1, RBBP7, RBMY1D, RBP4, RBX1, RELA, RETREG1, RFLNB, RHO, RHOC, RHOJ, RIOK2, RIPOR2, RNF113A, RNF2, RNF215, ROBO4, ROCK1, RPL23, RPS24, RPS27, RPS6KA5, RRAS, RRM2, RRP8, RYK, RYR2, S1PR3, SACK1B, SACK1D, SAXO4, SCD5, SCN2A, SCT, SEMG2, SERPINA7, SERPINB3, SERPINE1, SERPING1, SET, SFPQ, SFXN5, SGK1, SHANK3, SHH, SHOC1, SIRT3, SKP1, SKP2, SLC12A1, SLC22A6, SLC26A6, SLC3A2, SLC51A, SLC6A4, SLC6A7, SLC9A1, SLIT1, SMARCA5, SMARCC1, SMARCE1, SMO, SMTNL1, SNX9, SOD1, SORD, SORL1, SOX15, SP3, SPAG16, SPOUT1, SPPL2B, SPTA1, SPTBN4, SRCIN1, SRSF3, SRSF6, STAC2, STAM, STAP1, STAU2, STK3, STN1, STOM, STX1A, SULF1, SUZ12, SVEP1, SYN1, TAF11, TAF12, TAS1R2, TEK, TENM4, TESPA1, TFEB, TGFB1I1, TGFBR3, THOC1, TIAM2, TIMM22, TIPRL, TLL1, TMEM9B, TMT1A, TNF, TNFSF14, TNNT2, TOMM5, TOR1A, TRAF7, TRIM14, TRIM23, TRIM34, TRIM64C, TRPV4, TSSK4, TTLL1, TUBB, TVP23C, UBA3, UBE2M, UBN1, UBQLN1, UGT1A3, ULK4, UNG, UPB1, URAD, URI1, USP17L2, USP33, USP9X, VAV1, VEGFA, VPS11, VPS13D, VWC2L, WASL, WDTC1, WLS, WNT11, WNT2B, WNT3A, WWC1, WWTR1, XBP1, XCL1, XPC, XRCC2, XYLT1, YBEY, YBX3, ZAP70, ZBTB1, ZNF100, ZNF345, ZNF580, ZNF627, ZNHIT6
